Paper: PMC6899323
Source: Rummagene, which extracts columns of genes from supplementary tables. Genes are given as human symbols even where the study used another organism, and not in the table's order.

Column: ACP2019-9423907.nxml--MMP
Caption: The MMPs with demonstrated involvement in the EMT of HCC are presented in **Table 1**  Summary of the roles of MMPs involved in the EMT of HCC and their interactionsMMP-1MMP-2MMP-3MMP-7MMP-8MMP-9MMP-10MMP-11MMP-13MMP-14MMP-16MMP-26MMP-28
Genes (11): MMP10, MMP13, MMP14, MMP16, MMP2, MMP26, MMP28, MMP3, MMP7, MMP8, MMP9
